Paper: PMC8551389
Source: Rummagene, which extracts columns of genes from supplementary tables. Genes are given as human symbols even where the study used another organism, and not in the table's order.

Column: fphys-12-745194.nxml--Genes
Caption: expression was calculated by the following equation: fold change=2−ΔΔCT. Primer sequences are shown in **Table 1**  Primer sequencesNRF-1NRF-2PGC-1TFAMMn-SODCATGPxCOX1COX4
Genes (5): SOD2, NFE2L1, CAT, TFAM, MT-CO1
